Source: Rummagene, which extracts columns of genes from supplementary tables. Genes are given as human symbols even where the study used another organism, and not in the table's order.

Genes (57): CLN3, CRX, ARL6, COL4A1, EFEMP1, CEP290, FLVCR1, CWC27, EYS, CACNA2D4, CYP4V2, FZD4, CNGA3, ADGRV1, CABP4, ADAMTSL4, ATF6, CERKL, ARHGEF18, AMACR, ABHD12, C1QTNF5, COL2A1, BBS10, BBS1, CACNA1F, BBS2, FAM161A, CNGB1, CNGA1, ARL3, ABCC6, COL11A1, CEP78, CTNNA1, CLCC1, COL4A5, ATXN7, DRAM2, AGBL5, BBS12, BEST1, CRB1, ALMS1, CNGB3, BBS5, DYNC2H1, GNAT2, CDH23, ABCA4, AHI1, CDH3, CDHR1, CHM, CLRN1, AIPL1, COL18A1
Column: mmc13.pdf-0-Unnamed_0; mmc15.pdf-0-Unnamed_0

Genes (56): IMPDH1, HPS6, PMM2, HGSNAT, MAK, TYR, JAG1, PCDH15, PEX1, INPP5E, NR2F1, LRAT, GUCA1A, GRK1, NDP, IMPG1, KCNV2, OPA1, GPR143, KCNJ13, IQCB1, IFT140, PAX6, PDE6A, KIF11, PAX2, GPR179, NPHP4, LCA5, PNPLA6, PDE6C, OCA2, NMNAT1, GRM6, MFSD8, MERTK, SPATA7, OPN1LW, NEK1, IMPG2, OAT, KLHL7, PDE6G, MFRP, KIZ, NYX, MYO7A, MT-ATP6, NR2E3, PDE6B, MKKS, NRL, GUCY2D, PHYH, LAMA1, NHS
Column: mmc13.pdf-1-Unnamed_0; mmc15.pdf-1-Unnamed_0

Genes (52): ADGRV1, TYRP1, POC1B, SAG, SNRNP200, TRNT1, RPE65, PRSS56, TTLL5, USH2A, SDCCAG8, TYR, RP1, RP1L1, RGR, PRPF3, RHO, SLC24A5, PYGM, SLC24A1, RDH5, RBP3, RPGR, PRPF8, RS1, USH1G, SSBP1, USH1C, TRPM1, TIMP3, RPGRIP1, TULP1, RAX2, TSPAN12, WDR19, WFS1, RP2, PRPF6, PRPF31, VPS13B, RDH12, RLBP1, PRPH2, REEP6, SLC25A46, RAB28, SPATA7, PROM1, VHL, TOPORS, RP9, SGSH
Column: mmc13.pdf-2-Unnamed_0; mmc15.pdf-2-Unnamed_0

Genes (30): RHO, GUCY2D, CNGA3, ABCC6, EFEMP1, MYO7A, CRB1, CERKL, NR2E3, PRPH2, PRPF31, BEST1, RPE65, PDE6B, CNGB3, CACNA1F, RS1, EYS, CDH23, ABCA4, RP2, CHM, PROM1, BBS1, RP1, USH2A, CRX, RDH12, RPGR, TIMP3
Column: mmc14.pdf-0-Unnamed_0; mmc16.pdf-0-Unnamed_0

Paper: PMC11782848
